Paper: PMC6939610
Source: Rummagene, which extracts columns of genes from supplementary tables. Genes are given as human symbols even where the study used another organism, and not in the table's order.

Column: v1.xml-Table_3-Gene
Genes (19): BAG4 MAPK8 TRAF2 AKT3 MLKL NFKBIA FADD MAP2K1 TRAF1 CASP10 MAP3K5 CASP3 NFKB1 TRADD TNFRSF1A DAB2IP JUN CREB3 RIPK3
